Source: Rummagene, which extracts columns of genes from supplementary tables. Genes are given as human symbols even where the study used another organism, and not in the table's order.

Genes (19): AFG2A CEBPZ EMG1 GTPBP4 HAS1 HEATR1 MPHOSPH10 NOL6 NOP58 PDCD11 PES1 PUM3 PWP2 RPH3AL RRP12 UTP20 UTP4 WDR12 WDR3
Column: mmc2.xlsx-Selected_for_Figure_1-Protein_IDs
Caption: co-enriched in the nop1-4 mutant but not wild-type pre-60S particles (Figures 1A and 1B; **Table S1**)  Table S1. Semi-quantitative mass spectrometry of Nsa3-derived particles from NOP1 and nop1-4 cells, related to Figure 1

Genes (15): CEBPZ DDX52 EMG1 HAS1 HEATR1 KRR1 NOL6 NOP14 NOP53 PDCD11 PWP2 RPH3AL RRP12 UTP20 WDR12
Column: mmc6.xlsx-Selected_for_Figure_S4-Protein_IDs
Caption: if Nsa3 was purified from the snoR190Δ rsa3Δ double mutant (Figure S4B and S4C; **Table S5**)  Table S5. Semi-quantitative mass spectrometry of Nsa3-derived particles isolated from snoR190 and rsa3 deletion strains, related to Figure S4

Genes (22): CEBPZ CHLSN DKC1 EBNA1BP2 GAR1 HAS1 KCNJ11 MAK16 NHP2 NOP56 NOP58 PDCD11 PES1 RBM28 REXO4 RPH3AL RRP1 SPOP SRSF5 URB1 URB2 WDR12
Column: mmc7.xlsx-selected_for_Figure_5-Protein_IDs
Caption: Nop4, Nop12, Nop13, YCR016W, and the RNA helicases Dbp7, Dbp9, and Mak5 (Figure 5; **Table S6**)  Table S6. Semi-quantitative mass spectrometry of Upa1 and Upa2 particles, related to Figure 5

Genes (14): CEBPZ CHLSN DKC1 HAS1 HEATR1 NHP2 PAK1IP1 PDCD11 PPAN RRP12 RRP15 URB1 URB2 UTP20
Column: mmc5.xlsx-Individual_graphs_for_Figure_4-Protein_IDs
Caption: staining, and compared the different preparations by semi-quantitative mass spectrometry (Figures 4B and 4C; **Table S4**)  Table S4. Semi-quantitative mass spectrometry of Urb2-Noc1 particles from snoRNA deletion strains, related to Figure 4

Genes (22): CEBPZ CHLSN DKC1 EBNA1BP2 GAR1 GTPBP4 HAS1 NHP2 NOP10 NOP2 NOP56 NOP58 NSA2 PDCD11 PES1 RBM28 RPF1 RPH3AL SNU13 URB1 URB2 WDR12
Column: mmc3.xlsx-Selected_for_Figure_3-Protein_IDs
Caption: well as a number of typical pre-60S factors (e.g., Erb1, Nop7, Nsa3) (Figure 2A; **Table S2**)  Table S2. Semi-quantitative mass spectrometry of Urb2-Noc1 and Nsa1-Ytm1 particles, related to Figure 3

Paper: PMC8994135
